Gene lists read by software from the paper's tables and supplementary files (Rummagene). Names were converted to human gene symbols, whatever the organism studied; row order is not kept.

Genes (9): CCN2, CDC42, IRF2, PIAS3, PTEN, SOX6, SREBF1, STK4, WNK2
Column: 40169_2019_Article_250.nxml--Target_gene
Caption: of miRNAs in cancer progression, fewer studies have been published on the functions of miR-**1**  List of experimentally validated miR-18a targets and their biological rolesIRF2SOX6WNK2PTENSTK4PIAS3CDC42SREBP1CTGFNedd9

Paper: PMC6928177
